Paper: PMC2750838
Gene lists read by software from the paper's tables and supplementary files (Rummagene). Names were converted to human gene symbols, whatever the organism studied; row order is not kept.

Column: v1.xml-Table_2-Unnamed_0; v1.xml-Table_3-Unnamed_0
Genes (15): SOD1, NOS3, CAT, NOS2, GPX1, RAC1, SOD3, NCF4, MPO, RAC2, NCF2, LPO, NOS1, XDH, SOD2
